Paper: PMC10079953
Source: Rummagene, which extracts columns of genes from supplementary tables. Genes are given as human symbols even where the study used another organism, and not in the table's order.

Column: Table3.XLS-differentially_expressed_genes-genes
Caption: Click here for additional data file
Genes (394): RGS2, PLIN5, AGR2, SACK1E, SCML4, SLC44A4, PTPRCAP, CXCL17, NRG1, C8B, PTPRF, PTGER3, CGN, CTTN, YPEL3, SOX2, PLXNC1, SAA1, PRF1, MALL, PLA2G7, ECE1, CCL4, IRX2, SFTPA1, KIF19, DNAH12, SFTPB, HBA2, PRDM8, ABLIM1, SLC7A11, TIMP3, SLAMF7, TIAM2, SERPINA9, CXCR6, WFDC2, CCL3, LAMA3, XK, AGR3, MAL2, ECSCR, CD5L, CELA2B, FCGBP, PBX4, PTGIR, C12orf75, TMEM121B, RAB15, HBQ1, VSTM2L, DEFA3, ASS1, KRT23, CIMIP1, SDS, SLCO4A1, GPA33, CFAP77, PRSS8, FXYD3, CD40LG, ISG20, GZMB, SSTR2, TSPAN5, SLC9A9, DNAH9, STYK1, CKB, MPO, SPP1, MMP9, SLC25A23, FA2H, ADAM8, ETV7, EGR3, GAS6, CYP4B1, PRSS23, CHST15, HBD, LRRC4, CSGALNACT1, HS3ST3B1, CMKLR1, CHI3L1, CCDC102A, ELF3, SIGLEC8, IL2RB, CD7, COL18A1, LMO7, SLC27A2, FBXO2, IGLL1, LAYN, DMTN, DYSF, CLEC4G, ADGRG1, PI3, MICOS10-NBL1, JAK3, IFITM1, STAB1, ADGRF1, PARD3, MARCKS, MS4A8, KRT19, GSDME, ADAM19, CD177, SFTA2, ALDH1A3, OAF, DCDC2B, MSMB, ITGA3, PLIN4, HP, PLXDC1, ID1, C1S, BCL7A, TMEM204, HTRA1, ANGPT2, CXCL8, P2RY8, GZMH, ACKR3, SIGLEC10, S100A14, CTLA4, SFN, INHBB, KCNAB1, HAMP, CPNE5, ANO5, ALPL, EPB41L4A, KANK1, IFITM2, ANGPTL4, ITGB8, KCNJ15, NKX2-1, CACNG6, PGLYRP1, LAMC1, ASPRV1, KRT17, ADORA3, PKP3, CRB3, DOK7, SPINK1, MTSS1, FOLR3, LAMB3, IL10, CLDN3, ALDH1A2, SLC6A9, GALNT14, GNLY, DACH1, EHD2, FCAR, RGS9, CD48, ZAP70, NINL, KRT14, ZBTB16, HS3ST2, HS3ST1, SLPI, PROK2, RAB3IL1, PLEKHF1, CSF3R, SPON2, TPCN1, AREG, F2RL1, NIPAL4, S1PR1, CD24, MARCKSL1, HIP1R, TRAF3IP3, HOPX, CEACAM6, RAB37, TPST1, EPCAM, AQP4, SLC19A3, SYNE2, APOBEC3A, KLRD1, SELL, GNG2, NKG7, ZNF683, PTPRN2, CELA2A, CLIC3, TM4SF1, GRAMD1C, AUTS2, BSPRY, ALAS2, CCL8, B3GAT1, SLC2A5, FABP4, NLRC3, IL32, THEMIS, GZMA, CXCR4, DUOX1, CPED1, TUBA4A, C16orf89, SPOCK2, FFAR3, AWAT2, ZNRF1, PTPN7, B3GNT3, NEURL3, TMEM74B, GZMK, AKAP5, CCL5, G0S2, SOD3, GPRC5A, MUC1, SFTPC, CST7, ACAP1, SYTL2, TMEM125, CYP4F3, TMCO2, CYP1B1, SUSD2, ENO2, PVRIG, NT5DC2, MSLN, SELENBP1, LRRC73, TRPM2, BCAS1, MET, TESC, RRAD, ITM2A, TNFRSF25, LMTK1, RGL1, S100A12, STAT4, MMP25, TNFSF14, ANKRD22, ADORA2A, ITGB4, NALCN, SLA2, LDLRAD1, ST6GALNAC1, SERPINB3, MERTK, CNN3, EFEMP1, CDKN2B, MSANTD3-TMEFF1, CXCL1, FBLN5, LEP, CCL2, OLIG1, STEAP4, CD8A, IL12RB2, CXCL14, CPE, COL1A1, AMPD3, CHRM2, LRFN3, TMEM121, SLC38A1, MME, IKZF3, RAB3D, HRK, IRAG1, ZNF365, UBD, CLU, LCN2, TMEM98, REM2, INPP4B, ETS1, PERP, CCN1, CLIC6, IL1R2, GPR84, PXN, B3GNT8, STAMBPL1, FOXJ1, CDH1, TPPP3, TMEM45B, ADM, FAM3B, SLC7A5, LGMN, GAS2L2, TOX2, CD8B, SMAD3, CLDN4, EOMES, ARHGEF28, ECRG4, LDOC1, MUC21, CFAP251, CEACAM7, RASSF2, PTGDS, CCL3L3, DPP4, TMEM176A, TMEM154, DRC10, PTPRK, RGL4, ATP2A3, C8A, IL18R1, ITIH5, RORC, HPR, MYO1D, CCL7, MMP7, FASLG, PLEKHN1, HBB, SGPP2, PDZK1IP1, TMT1B, CDA, RFLNB, P2RY2, DAPK2, TUBB3, SETBP1, IER3, AOC3, MYL9, RAB25, LTF, SCGB1A1, PIGR, SIT1, DGKA, SLC34A2, PAWR, GPR132, TFF3, FOXQ1, CCDC88C, C2CD4B

Column: Table4.XLS-genes_in_yellow_module-gene
Caption: Click here for additional data file
Genes (44): CDC42, LMNB1, E2F1, PCNA, ZMAT3, H2AZ1, SIRT3, RBBP7, SMAD7, CCNE2, KIF2C, UBE2C, MAD2L1, CCNE1, TYMS, RAN, BUB1, EZH2, HSPA5, CCNA2, SMAD6, RBX1, HJURP, UHRF1, AURKB, RECQL4, CNOT6L, DUSP6, ANAPC11, TXN, BIRC5, CHEK1, BTG3, H2AX, FOXM1, RRM2, RRM1, E2F7, E2F2, CENPA, CDKN2D, BUB1B, CDKN2C, MYBL2

Column: Table2.XLS-prognostic_CS-related_genes-gene
Caption: Click here for additional data file
Genes (99): IGFBP7, RBM38, MMP7, NINJ1, PLK1, GADD45G, H3C3, HJURP, EZH2, EGR1, E2F3, MIF, CALR, H3-3A, MAPK1, CBX6, YPEL3, AIMP2, KCNJ12, FOXM1, ATM, LMNB1, ITGB4, DPY30, ABCA1, IGF1R, MYBL2, MAP3K5, ASS1, HIF1A, ECRG4, EHF, PEBP1, SMC6, ERBB2, TNFSF13, SOD2, SPINT2, SATB1, FANCD2, MXD1, CDK6, AGER, KL, HMGA1, PHC2, GNAO1, IL6, RAF1, MAP2K3, PPARG, ASF1A, H3C11, UBB, SNAI1, CTNNAL1, HBEGF, CCNA1, BCL2, GJA1, H3C13, ZNF148, TAGLN, E2F2, DUSP4, CLU, PIM1, JUN, MAPK8, TYMS, RAN, SLC13A3, TP53, H3-3B, CKB, MINK1, MYC, ID1, FOXA1, HIRA, DUSP6, RBX1, FOXA2, SMAD3, HAVCR2, FGFR2, PTEN, H3-4, IGF1, KIR2DL4, BCL2L11, IGFBP3, AGR2, HSPA5, SMAD6, SMAD1, NFKB1, WNT5A, CCND1
